Paper: PMC9823100
Source: Rummagene, which extracts columns of genes from supplementary tables. Genes are given as human symbols even where the study used another organism, and not in the table's order.

Column: 41431_2022_Article_1182.nxml--Gene
Caption: prioritized variants located in protein-coding regions. There were only eight such coding variants (Table **2**)  List of rare coding variants (allele frequency < 1%) shared IBD by all sequenced individualsPAX6PER3VWA3ARERESLC10A7SHROOM1ECT2LRCN1
Genes (8): SHROOM1, SLC10A7, ECT2L, RCN1, PAX6, RERE, VWA3A, PER3
